Source: Rummagene, which extracts columns of genes from supplementary tables. Genes are given as human symbols even where the study used another organism, and not in the table's order.

Genes (5): SEMG1 CATSPER1 B2M PATE1 CRISP2
Column: JRI-20-70.nxml--Gene
Caption: genomic DNA. The primers used for detecting the expression of genes are listed in **table 1**  Primer sequences and their related PCR product sizes used for real-time RT-PCRCRISP2CATSPER1PATE1SEMG1B2M

Paper: PMC6486568
